Paper: PMC8081352
Source: Rummagene, which extracts columns of genes from supplementary tables. Genes are given as human symbols even where the study used another organism, and not in the table's order.

Column: fgene-12-634217.nxml--Gene
Caption: a fraction of the clear-cut mutations of the gene shows a different ratio pattern. **Table 2**  Relative ratios of germline SVs compared to all mutations of the susceptibility gene in various cancer syndromesSTK11SMAD4BMPR1ASMAD4 & BMPR1AAPCMUTYHMLH1MSH2MSH6PMS2PTCHVHLNF1NF2MEN1CHEK2PALB2RAD51CBARD1BRIP1ATMCDH1TP53
Genes (22): APC ATM BARD1 BMPR1A BRIP1 CDH1 CHEK2 MEN1 MLH1 MSH2 MSH6 MUTYH NF1 NF2 PALB2 PMS2 PTCH1 RAD51C SMAD4 STK11 TP53 VHL
